Paper: PMC8612733 (part 2 of 3)
Gene lists read by software from the paper's tables and supplementary files (Rummagene). Names were converted to human gene symbols, whatever the organism studied; row order is not kept.

Column: elife-71982-fig7-data1.xlsx-Sheet1-Gene_Symbol
Caption: YBX1 interactors and compared this with a published P-body proteome (Hubstenberger et al., 2017; **Figure 7—source data 1**)  The proteins identified by YBX1 immunoprecipitation coupled with mass spec analysis and P bodies proteome
Genes (2024): AAMP, AAR2, AASDHPPT, AATF, ABCB7, ABCD3, ABCE1, ABCF1, ABCF2, ABT1, ACAA1, ACAD11, ACAD9, ACAT1, ACAT2, ACIN1, ACOT2, ACOT8, ACP1, ACSL3, ACTA2, ACTG1, ACTL6A, ACTN4, ACTR1A, ACTR5, ADAMTS1, ADAR, ADNP, AEBP2, AFDN, AFG2A, AFG2B, AGAP3, AGK, AGO1, AGO2, AGO3, AGPAT1, AGTPBP1, AHCTF1, AHCY, AHDC1, AHSA1, AIFM1, AIMP1, AIMP2, AKAP1, AKAP8, AKAP8L, ALDH18A1, ALDH1B1, ALDH2, ALDH5A1, ALKBH5, ALYREF, AMOT, ANAPC7, ANGEL1, ANGEL2, ANKFY1, ANKHD1, ANKRD17, ANKZF1, ANXA2, AP1B1, AP2A1, AP2A2, AP2B1, AP2M1, AP2S1, AP3B2, AP3D1, AP3S1, API5, APOBEC3C, APOBEC3F, APRT, AQR, ARAP1, ARCN1, ARF3, ARF4, ARF5, ARHGAP19, ARHGEF2, ARHGEF39, ARHGEF40, ARID2, ARL1, ARPC2, ARPC3, ASCC1, ASCC2, ASCC3, ASF1A, ASF1B, ASH2L, ASNS, ASPH, ASXL1, ASXL2, ATAD3A, ATAD3B, ATAD5, ATG4A, ATP1A1, ATP2A1, ATP2A2, ATP5F1A, ATP5F1B, ATP5F1C, ATP5MC1, ATP5MF, ATP5PB, ATP5PD, ATP5PO, ATXN2, ATXN2L, AURKA, AURKB, B3GALT6, BABAM2, BACC1, BAG2, BAIAP2, BAIAP2L1, BAP1, BARD1, BAZ1A, BAZ1B, BAZ2A, BBX, BCAS2, BCCIP, BCLAF1, BCOR, BCORL1, BLM, BMS1, BOLA2, BOP1, BPTF, BRD7, BRD8, BRD9, BRI3BP, BRPF1, BTAF1, BTF3, BUB3, BUD13, BUD23, BUD31, BYSL, C11orf98, C12orf43, C17orf75, C19orf53, C1QBP, C1orf174, C1orf35, C2orf42, C8orf33, C9, CAAP1, CACYBP, CAD, CAMSAP3, CAND1, CANX, CAPRIN1, CAPZA1, CAPZB, CASC3, CASK, CASZ1, CAVIN1, CBX2, CBX3, CBX4, CBX6, CBX8, CC2D1A, CCAR1, CCAR2, CCDC106, CCDC137, CCDC47, CCDC59, CCDC77, CCDC8, CCDC86, CCNH, CCNK, CCT2, CCT3, CCT4, CCT5, CCT6A, CCT7, CCT8, CDC20, CDC37, CDC5L, CDC6, CDC73, CDCA2, CDCA8, CDK13, CDK2, CDK2AP1, CDK3, CDK4, CDK5RAP1, CDK9, CDKN2A, CDKN2AIP, CEBPZ, CELF1, CENPO, CENPQ, CENPU, CENPV, CEP170, CEP78, CETN2, CFAP20, CFL1, CGGBP1, CHAF1B, CHCHD2, CHCHD3, CHD3, CHD4, CHD5, CHD6, CHD7, CHEK1, CHERP, CHLSN, CHORDC1, CHRAC1, CHTOP, CIP2A, CIRBP, CIZ1, CKAP2, CKAP2L, CKAP4, CKAP5, CKMT1A, CLK3, CLPB, CLTC, CMAS, CMSS1, CMTR1, CNGA3, CNOT1, CNOT11, CNOT2, CNP, COG5, COIL, COPA, COPB1, COPB2, COPE, COPG1, COQ8A, COXFA4, CPSF1, CPSF2, CPSF3, CPSF4, CPSF6, CPSF7, CPVL, CRAMP1, CRCP, CSDE1, CSK, CSNK1A1, CSNK1A1L, CSNK1D, CSNK1E, CSNK2B, CSRP2, CSTF3, CTCF, CTIF, CTNNA1, CTPS1, CUL1, CUL3, CUL4B, CUL5, CUL7, CWC15, CWC22, DACH1, DAP3, DARS1, DARS2, DAXX, DAZAP1, DCAF13, DCAF4, DCAF7, DCTN1, DDB1, DDX1, DDX10, DDX17, DDX18, DDX19A, DDX20, DDX21, DDX24, DDX27, DDX28, DDX31, DDX39A, DDX39B, DDX3X, DDX3Y, DDX41, DDX47, DDX49, DDX5, DDX50, DDX51, DDX52, DDX54, DDX55, DDX56, DDX6, DDX60, DEK, DENND6A, DENR, DEPDC1, DEPDC1B, DEPDC7, DGCR8, DGKE, DHPS, DHX15, DHX16, DHX29, DHX30, DHX33, DHX34, DHX36, DHX37, DHX40, DHX57, DHX8, DHX9, DICER1, DIDO1, DIMT1, DIS3, DKC1, DLD, DMAP1, DNAJA1, DNAJA2, DNAJA3, DNAJB6, DNAJC10, DNAJC13, DNAJC16, DNAJC2, DNAJC21, DNAJC25, DNAJC8, DNAJC9, DNM2, DNM3, DNMT1, DNTTIP1, DOCK7, DOT1L, DPM1, DPY30, DRG1, DRG2, DROSHA, DUS1L, DYNC1H1, DYNC2I2, DYNLL1, DYNLL2, DYNLRB1, DYNLRB2, DYNLT1, DZIP3, E4F1, EBF1, EBF3, EBNA1BP2, ECD, ECT2, EDC4, EED, EEF1A1, EEF1B2, EEF1E1, EEF1G, EEF2, EFTUD2, EGF, EGLN1, EHMT1, EHMT2, EIF1AX, EIF2A, EIF2AK2, EIF2AK4, EIF2B1, EIF2B2, EIF2B4, EIF2D, EIF2S1, EIF2S2, EIF2S3B, EIF3A, EIF3B, EIF3C, EIF3D, EIF3E, EIF3F, EIF3G, EIF3H, EIF3I, EIF3K, EIF3L, EIF3M, EIF4A1, EIF4A2, EIF4A3, EIF4B, EIF4E, EIF4E1B, EIF4ENIF1, EIF4G1, EIF4G2, EIF4G3, EIF4H, EIF5A, EIF5A2, EIF5B, EIF6, ELAC2, ELAVL1, ELAVL2, ELAVL4, ELOA, ELOB, ELOC, EMD, EMG1, ENAH, ENO1, ENO3, ENY2, EP400, EPB41, EPB41L3, EPB41L4B, EPB41L5, EPPK1, EPRS1, ERAL1, ERCC3, ERCC4, ERCC6, ERH, ERI1, ERLIN1, ESCO2, ESF1, ESYT1, ESYT2, ETFA, EWSR1, EXD2, EXO1, EXOSC1, EXOSC10, EXOSC2, EXOSC3, EXOSC4, EXOSC5, EXOSC6, EXOSC7, EXOSC8, EXOSC9, EXT1, EZH2, EZR, FAM120A, FAM120B, FAM120C, FAM193A, FAM193B, FAM199X, FAM222A, FAM76A, FAM76B, FAM91A1, FANCI, FAR1, FARP1, FARP2, FARS2, FARSA, FARSB, FASN, FASTKD2, FASTKD3, FAU, FBL, FBXO11, FBXW11, FCF1, FEN1, FHAD1, FHL1, FHOD1, FIP1L1, FKBP8, FLII, FLNA, FLNB, FMNL2, FMR1, FNBP4, FOXK2, FPGT, FRG1, FTSJ1, FTSJ3, FUBP3, FUS, FXR1, FXR2, FYTTD1, G3BP1, G3BP2, GADD45GIP1, GAPDH, GAR1, GART, GATAD1, GATAD2A, GATAD2B, GATB, GCN1, GEMIN2, GEMIN4, GEMIN5, GEN1, GFPT1, GIGYF2, GLIS2, GLYR1, GMPS, GNL2, GNL3, GNL3L, GOLGA2, GON4L, GPATCH11, GPATCH4, GPRASP1, GPRASP2, GRB2, GRSF1, GRWD1, GSE1, GSK3B, GSPT1, GTF2E2, GTF2H1, GTF2I, GTF3C1, GTF3C2, GTF3C3, GTF3C4, GTF3C5, GTF3C6, GTPBP1, GTPBP10, GTPBP2, GTPBP4, GYS1, GZF1, H1-0, H1-1, H1-10, H1-2, H1-3, H1-4, H1-6, H2AC12, H2AX, H2AZ2, H2BC3, H2BC9, H3C15, H4C1, HACD3, HACL2, HADHA, HADHB, HASPIN, HAT1, HAUS1, HAUS8, HAX1, HBS1L, HCFC1, HDAC1, HDAC2, HDAC6, HDGF, HDLBP, HEATR1, HEATR3, HECA, HELLS, HELZ, HELZ2, HERC5, HEXIM1, HIGD1A, HIRA, HJURP, HLTF, HMBS, HMG20A, HMGA1, HMGA2, HMMR, HNRNPA0, HNRNPA1, HNRNPA1L2, HNRNPA2B1, HNRNPA3, HNRNPAB, HNRNPC, HNRNPCL2, HNRNPD, HNRNPDL, HNRNPF, HNRNPH1, HNRNPH2, HNRNPH3, HNRNPK, HNRNPL, HNRNPLL, HNRNPM, HNRNPR, HNRNPU, HNRNPUL1, HNRNPUL2, HOXA5, HOXB6, HOXB9, HP1BP3, HPRT1, HPSE, HS2ST1, HSD17B10, HSD17B12, HSD17B4, HSDL2, HSP90AB1, HSP90B1, HSPA14, HSPA1B, HSPA1L, HSPA2, HSPA4, HSPA5, HSPA8, HSPA9, HSPB1, HSPD1, HSPH1, HTATSF1, HUWE1, IARS1, IBA57, IBTK, ICE2, IDH2, IDH3B, IFI16, IFI27L2, IFRD2, IFT46, IFT56, IGF2BP1, IGF2BP2, IGF2BP3, IGHMBP2, IK, ILF2, ILF3, ILK, IMMT, IMP3, IMP4, IMPDH2, INCENP, INTS3, IPO11, IPO4, IPO5, IPO7, IPO9, IQGAP1, IQSEC1, IREB2, IRS4, ISG20L2, ISOC2, ITCH, ITPA, JAK1, JPH1, JUN, KARS1, KAT7, KAT8, KATNA1, KATNB1, KCMF1, KCTD12, KDELR1, KDM1B, KDM2B, KDM5A, KHDRBS1, KHDRBS3, KHSRP, KIAA0586, KIF14, KIF18A, KIF18B, KIF1B, KIF20B, KIF22, KIF23, KIF2A, KIF2B, KIF2C, KIF3A, KIF3B, KIF4B, KIF5A, KIF5B, KIFAP3, KIFBP, KIFC1, KIN, KLF12, KLF16, KMT2A, KMT2B, KMT2C, KNOP1, KPNA1, KPNA2, KPNA3, KPNA4, KPNA5, KPNA6, KPNB1, KRI1, KRR1, LAMA5, LAMB1, LANCL2, LARP1, LARP1B, LARP4, LARP4B, LARP7, LARS1, LAS1L, LBR, LENG8, LGMN, LIG3, LIMS1, LIN28B, LIPE, LLGL1, LLPH, LMNB1, LOC102724594, LONP1, LOX, LRPPRC, LRRC40, LRRC41, LRRC47, LRRC59, LSG1, LSM11, LSM12, LSM14A, LSM14B, LSM2, LSM3, LSM4, LSM6, LSM7, LTV1, LUC7L, LUC7L2, LUC7L3, LUZP1, LYAR, MACF1, MACROH2A1, MACROH2A2, MAGED1, MAGED2, MAGOH, MAIP1, MALSU1, MAP1A, MAP1S, MAP2K3, MAP3K20, MAP4, MAP4K4, MAP7, MAP7D1, MAP7D2, MAP7D3, MAPK1, MAPRE2, MARCKSL1, MARF1, MARK2, MARK3, MAT2A, MATR3, MBD1, MBD3, MBD4, MBNL1, MCAT, MCCC2, MCM10, MCM3, MCM4, MCM5, MCM7, MCMBP, MCRIP1, MCRIP2, MCTS1, MDC1, MDN1, MEAF6, MECP2, MED21, MED8, MELK, MEN1, MEPCE, METAP1, METTL13, METTL17, METTL18, MEX3A, MEX3B, MEX3C, MGA, MIB1, MICU1, MICU2, MID1, MIDEAS, MIF, MINK1, MKI67, MKRN1, MKRN2, MLLT10, MMS19, MOGS, MORC2, MORF4L2, MOV10, MPG, MPHOSPH10, MPLKIP, MPV17, MRGBP, MRM1, MRM3, MRNIP, MRPL1, MRPL10, MRPL11, MRPL12, MRPL13, MRPL14, MRPL15, MRPL16, MRPL17, MRPL18, MRPL19, MRPL2, MRPL20, MRPL21, MRPL22, MRPL23, MRPL24, MRPL27, MRPL28, MRPL3, MRPL30, MRPL32, MRPL33, MRPL34, MRPL37, MRPL38, MRPL39, MRPL4, MRPL40, MRPL41, MRPL42, MRPL43, MRPL44, MRPL45, MRPL46, MRPL47, MRPL48, MRPL49, MRPL50, MRPL51, MRPL52, MRPL53, MRPL54, MRPL55, MRPL58, MRPL9, MRPS10, MRPS11, MRPS14, MRPS15, MRPS16, MRPS17, MRPS18A, MRPS18B, MRPS2, MRPS21, MRPS22, MRPS23, MRPS24, MRPS25, MRPS26, MRPS27, MRPS28, MRPS30, MRPS31, MRPS33, MRPS34, MRPS35, MRPS5, MRPS6, MRPS7, MRPS9, MSH2, MSH3, MSH6, MSI1, MSI2, MSL1, MTA1, MTA2, MTAP, MTCH1, MTDH, MTERF3, MTF2, MTFMT, MTG1, MTHFD1, MTHFD1L, MTHFD2, MTPAP, MTPN, MTREX, MUS81, MYBBP1A, MYCBP, MYCBP2, MYH10, MYH9, MYL12A, MYL6, MYNN, MYO6, MYO9A, MYO9B, MYPOP, NAA10, NAA15, NAA40, NACA, NAF1, NAMPT, NAP1L1, NAP1L4, NARS1, NAT10, NCAPD3, NCAPG2, NCAPH2, NCBP1, NCBP2, NCBP3, NDUFA10, NDUFA9, NDUFS2, NDUFS7, NDUFS8, NEIL1, NEK4, NEK6, NELFB, NEMF, NET1, NFS1, NFX1, NFXL1, NGDN, NGRN, NHP2, NHSL3, NIFK, NIP7, NKAP, NKIRAS2, NKRF, NLRP6, NMNAT1, NMT1, NOA1, NOB1, NOC2L, NOC3L, NOC4L, NOL10, NOL12, NOL6, NOL7, NOL8, NOL9, NOLC1, NOM1, NONO, NOP10, NOP14, NOP16, NOP2, NOP53, NOP56, NOP58, NOP9, NOSIP, NPM1, NR2F1, NR2F2, NSA2, NSD1, NSD2, NSG1, NSUN2, NSUN4, NSUN5, NT5DC2, NTHL1, NTPCR, NUB1, NUBP2, NUCLEOLIN, NUDT16L1, NUDT21, NUFIP1, NUFIP2, NUMA1, NUMB, NUP153, NUP155, NUP188, NUP42, NUP50, NUP93, NUSAP1, NVL, NXF1, NXN, NXT1, OBSL1, OGT, OLA1, OR4K1, ORC3, ORC5, OTUD3, OTUD4, OTUD6B, OXA1L, P3H1, P4HB, PA2G4, PABPC1, PABPC1L2A, PABPC4, PABPC4L, PABPN1, PAICS, PAIP1, PAIP2, PAIP2B, PAK1IP1, PAK4, PAN2, PAN3, PANK4, PAPOLG, PARN, PARP1, PARP2, PARS2, PATL1, PATZ1, PAXBP1, PBRM1, PBXIP1, PCBP1, PCBP2, PCGF1, PCMT1, PCNA, PDCD11, PDCD2, PDCD2L, PDCD7, PDE12, PDE1A, PDHA1, PDHB, PDIA6, PDK3, PDLIM5, PDLIM7, PDS5B, PELO, PELP1, PES1, PFDN2, PFN2, PGAM5, PGRMC1, PHAX, PHC1, PHC2, PHF10, PHF2, PHF3, PHF6, PHF8, PHGDH, PHRF1, PIAS1, PINX1, PIP5K1A, PIP5K1C, PITHD1, PITX1, PKM, PKN2, PKN3, PKP2, PLCB3, PLEKHH3, PLK1, PLOD1, PLRG1, PLS3, PMPCA, PNKP, PNMA8A, PNN, PNO1, PNPT1, POLD1, POLD3, POLDIP3, POLK, POLR1A, POLR1B, POLR1C, POLR1D, POLR1E, POLR1F, POLR1G, POLR2A, POLR2B, POLR2C, POLR2E, POLR2H, POLR3A, POLR3B, POLR3C, POLR3D, POLR3E, POLR3F, POLR3H, POLRMT, POM121C, POP1, POP4, POP7, PPA1, PPAN, PPIA, PPIG, PPIH, PPIL2, PPIL4, PPM1D, PPM1F, PPM1G, PPP1CA, PPP1CB, PPP1CC, PPP2R1A, PPP2R1B, PPP2R2A, PRC1, PRDM10, PRDM15, PRDX1, PRDX2, PRDX3, PRDX4, PRDX5, PRDX6, PREB, PRG4, PRIM2, PRKAG1, PRKAR2A, PRKCI, PRKCZ, PRKDC, PRKRA, PRMT1, PRMT5, PRP4K, PRPF19, PRPF3, PRPF31, PRPF38B, PRPF4, PRPF40A, PRPF6, PRPF8, PRPS1L1, PRPS2, PRPSAP1, PRR3, PRRC2A, PRRC2B, PRRC2C, PSIP1, PSMA4, PSMC2, PSMC4, PSMC6, PSMD14, PSRC1, PTBP1, PTBP2, PTBP3, PTCD1, PTCD3, PTDSS1, PTPMT1, PTRH1, PTRH2, PUF60, PUM1, PURA, PURB, PUS1, PUS7, PUSL1, PWP1, PWP2, PYM1, QKI, RAB1A, RAB2B, RAB5C, RACGAP1, RACK1, RAD23B, RAE1, RAI1, RALGAPA2, RALY, RAMAC, RAN, RANBP1, RANBP6, RANBP9, RANGAP1, RARS1, RB1, RBBP4, RBBP5, RBBP6, RBBP7, RBFA, RBFOX1, RBFOX2, RBFOX3, RBM10, RBM12B, RBM14, RBM15, RBM15B, RBM17, RBM19, RBM22, RBM23, RBM27, RBM28, RBM3, RBM34, RBM39, RBM4, RBM41, RBM42, RBM45, RBM47, RBM4B, RBM5, RBM6, RBM7, RBM8A, RBMS1, RBMS2, RBMS3, RBMX, RBMX2, RC3H1, RC3H2, RCC1, RCC1L, RCC2, RCL1, RCN2, RECQL, RECQL4, REPIN1, REXO4, RFC1, RFC2, RFC3, RFC4, RFC5, RHEB, RIF1, RING1, RIOK2, RIOX2, RMDN3, RMI1, RMP64, RNF10, RNF138, RNF2, RNF20, RNF214, RNF40, RNGTT, RNH1, RNMT, RNPC3, RNPS1, RO60, RPA1, RPA2, RPA3, RPF1, RPF2, RPGRIP1L, RPL10, RPL10A, RPL10L, RPL11, RPL12, RPL13, RPL13A, RPL14, RPL15, RPL17, RPL18, RPL18A, RPL19, RPL21, RPL22, RPL22L1, RPL23, RPL23A, RPL24, RPL26, RPL26L1, RPL27, RPL27A, RPL28, RPL29, RPL3, RPL30, RPL31, RPL32, RPL34, RPL35, RPL35A, RPL36, RPL36A, RPL36AL, RPL37, RPL37A, RPL38, RPL4, RPL5, RPL6, RPL7, RPL7A, RPL7L1, RPL8, RPL9, RPLP0, RPLP1, RPLP2, RPN1, RPN2, RPP14, RPP25, RPP25L, RPP30, RPP38, RPP40, RPS10, RPS11, RPS12, RPS13, RPS14, RPS15, RPS15A, RPS16, RPS17, RPS18, RPS19, RPS19BP1, RPS2, RPS20, RPS21, RPS23, RPS24, RPS25, RPS26, RPS27, RPS27A, RPS28, RPS29, RPS3, RPS3A, RPS4X, RPS4Y1, RPS4Y2, RPS5, RPS6, RPS6KA4, RPS7, RPS8, RPS9, RPSA, RPUSD3, RPUSD4, RRBP1, RRM1, RRP1, RRP12, RRP15, RRP1B, RRP36, RRP7A, RRP9, RRS1, RSBN1, RSBN1L, RSL1D1, RSL24D1, RTCA, RTCB, RTRAF, RUVBL1, RUVBL2, SACK1D, SACK1G, SAFB, SAMD4B, SAMD9L, SAMHD1, SAP18, SARS2, SART1, SART3, SAV1, SBF1, SCAF1, SCAF11, SCAP, SCD, SCNM1, SCYL1, SDAD1, SDHA, SDHB, SEC16A, SEC23A, SEC31A, SEC61A1, SEC63, SECISBP2, SECISBP2L, SEH1L, SELENOH, SENP3, SERBP1, SERPINH1, SETX, SF1, SF3A1, SF3A3, SF3B1, SF3B2, SF3B3, SF3B4, SF3B5, SF3B6, SFPQ, SFXN1, SFXN4, SGO2, SGPL1, SHPRH, SIN3A, SIX1, SKIC2, SKIC8, SKP1, SLBP, SLC16A1, SLC1A5, SLC25A1, SLC25A10, SLC25A11, SLC25A12, SLC25A13, SLC25A22, SLC25A3, SLC25A4, SLC25A5, SLC25A6, SLC27A4, SLC37A4, SLC39A7, SLC3A2, SLC4A1AP, SLIRP, SLIT2, SLX9, SMAD9, SMARCA1, SMARCA2, SMARCA4, SMARCA5, SMARCB1, SMARCC1, SMARCC2, SMARCD1, SMARCD2, SMARCE1, SMC1A, SMC2, SMC3, SMC4, SMCHD1, SMG5, SMG6, SMN1, SMNDC1, SMU1, SMYD3, SND1, SNIP1, SNRNP200, SNRNP35, SNRNP40, SNRNP70, SNRPA, SNRPA1, SNRPB, SNRPB2, SNRPC, SNRPD1, SNRPD2, SNRPD3, SNRPE, SNRPF, SNU13, SNW1, SON, SP1, SP2, SPATS2, SPATS2L, SPEN, SPICE1, SPIN1, SPOP, SPOUT1, SPTLC1, SPTLC2, SPTY2D1, SRBD1, SREK1, SREK1IP1, SRM, SRP14, SRP68, SRP72, SRP9, SRPK1, SRPK2, SRPRA, SRRM1, SRRM2, SRRT, SRSF1, SRSF10, SRSF11, SRSF12, SRSF2, SRSF3, SRSF4, SRSF5, SRSF6, SRSF7, SRSF8, SRSF9, SSB, SSBP1, SSR1, SSR4, SSRP1, STAG2, STAU1, STAU2, STEEP1, STK3, STOML2, STON2, STRAP, STRBP, STT3B, SUB1, SUGP2, SUGT1, SUPT16H, SUPT20H, SUPT3H, SUPT7L, SURF6, SUZ12, SYBU, SYMPK, SYNCRIP, TACO1, TAF1, TAF10, TAF1C, TAF2, TAF4, TAF5L, TAF6L, TAF8, TAF9, TAF9B, TAGLN2, TAOK2, TARDBP, TARS1, TARS2, TASOR, TASP1, TBL2, TBL3, TCAF1, TCEA1, TCERG1, TCF25, TCOF1, TCP1, TDRD3, TDRD6, TECR, TEDC2, TEFM, TELO2, TENT2, TERF2, TERF2IP, TEX10, TFAM, TFB1M, TFIP11, TGS1, THAP11, THAP4, THOC2, THOC6, THRAP3, THUMPD1, THUMPD3, TIA1, TIAL1, TICRR, TIMM13, TIMM17B, TIMM23, TIMM44, TIMM50, TIPRL, TJP2, TLN1, TMA16, TMCO1, TMEM160, TMEM165, TMEM33, TMPO, TNRC6A, TNRC6B, TOE1, TOMM20, TOMM22, TOMM7, TOP1, TOP1MT, TOP2A, TOP2B, TOP3A, TOP3B, TP53, TPP2, TPR, TPX2, TRA2A, TRA2B, TRAP1, TRIM25, TRIM26, TRIM28, TRIM56, TRIM71, TRIP12, TRIP4, TRIR, TRMT1, TRMT10C, TRMT112, TRMT1L, TRMT2A, TRMT6, TRMT61A, TRO, TRPM4, TRPT1, TRRAP, TRUB2, TSFM, TSLIG3A, TSLIG3B, TSNAX, TSPYL1, TSPYL2, TSR1, TSR3, TTC3, TTF1, TTLL4, TUBA1B, TUBA1C, TUBAL3, TUBB, TUBB2A, TUBB2B, TUBB3, TUBB4B, TUBG1, TUFM, TUT7, TWNK, TXN, TYK2, U2AF2, U2SURP, UBA1, UBA52, UBAP2, UBAP2L, UBE2L3, UBE2O, UBL5, UBR4, UBR5, UFM1, UGGT1, UHRF1, UIMC1, UNK, UPF1, UPF2, UPF3B, UQCRC2, UQCRFS1, URB1, USH2A, USP10, USP39, USP42, USP48, USP51, USP7, UTP14A, UTP14C, UTP15, UTP18, UTP20, UTP25, UTP3, UTP4, UVRAG, VARS1, VAV2, VCP, VDAC1, VDAC2, VIM, VIRMA, VPS4B, VPS52, VRK2, VTN, WARS1, WDHD1, WDR11, WDR12, WDR25, WDR3, WDR33, WDR36, WDR43, WDR46, WDR5, WDR5B, WDR6, WDR74, WDR75, WDR76, WDR77, WDR82, WIZ, WRAP53, WRAP73, WRN, WTAP, XAB2, XPC, XPO1, XPOT, XRCC1, XRCC5, XRCC6, XRN1, XRN2, YARS2, YBX1, YBX3, YLPM1, YME1L1, YTHDC1, YTHDC2, YTHDF1, YTHDF2, YTHDF3, YWHAB, YWHAE, YWHAG, YWHAH, YWHAQ, YWHAZ, YY1, ZBED6, ZBTB11, ZBTB21, ZBTB24, ZBTB48, ZBTB7A, ZC2HC1A, ZC3H11A, ZC3H13, ZC3H14, ZC3H15, ZC3H4, ZC3H6, ZC3H7A, ZC3H7B, ZC3H8, ZC3HAV1, ZC3HAV1L, ZCCHC17, ZCCHC24, ZCCHC3, ZCCHC4, ZCCHC8, ZCCHC9, ZCRB1, ZDBF2, ZFC3H1, ZFP36L2, ZFP62, ZFP64, ZFP91, ZFR, ZFX, ZGPAT, ZHX1, ZKSCAN1, ZKSCAN8, ZMYND8, ZNF101, ZNF106, ZNF121, ZNF189, ZNF205, ZNF207, ZNF22, ZNF24, ZNF277, ZNF281, ZNF292, ZNF316, ZNF318, ZNF326, ZNF346, ZNF358, ZNF362, ZNF384, ZNF385A, ZNF398, ZNF429, ZNF449, ZNF460, ZNF48, ZNF483, ZNF512, ZNF512B, ZNF574, ZNF592, ZNF593, ZNF598, ZNF622, ZNF629, ZNF638, ZNF668, ZNF687, ZNF689, ZNF706, ZNF711, ZNF746, ZNF768, ZNF770, ZNF771, ZNF777, ZNF787, ZNF791, ZNF8, ZNF800, ZNF805, ZNFX1, ZNHIT3, ZNHIT6, ZSCAN25

Column: elife-71982-fig7-data1.xlsx-Sheet1-3xFlag-YBX1_IP-MS_from_sheet2
Genes (359): ABCF1, ACLY, ACTA2, ACTG1, ACTN1, ACTN2, ACTN4, ADAR, AHCTF1, AHNAK, ALG13, ALMS1, AMOT, ANKFY1, ANKRD17, ANXA1, ANXA2, AP1B1, AP2A1, ARHGAP21, ARHGEF2, ASCC3, ASPH, ATP1A1, ATXN2, ATXN2L, AZGP1, BAZ1A, BAZ1B, BCLAF1, BLMH, BMS1, BPIFA1, BRCA2, CAD, CAMSAP3, CAPRIN1, CAT, CCAR2, CCDC88A, CCDC88C, CDC42BPA, CDC5L, CDSN, CEP170, CEP350, CHD5, CKAP5, CLASP2, CLNS1A, CLTC, CNOT1, COPA, COPB2, CPA4, CPSF1, CPSF2, CSE1L, CTNND1, DBN1, DCTN1, DDB1, DDX17, DDX20, DDX21, DDX24, DDX27, DHX15, DHX30, DHX36, DHX37, DHX57, DHX9, DICER1, DIDO1, DMBT1, DNAJC13, DOCK7, DSG2, DYNC1H1, E2F7, E4F1, EDC4, EEF1A1, EFTUD2, EIF2AK3, EIF3A, EIF3B, EIF3C, EIF4G1, EIF4G3, EIF5B, EIF6, EPB41L2, EPB41L3, EPRS1, EXOSC10, FAM120A, FAM120C, FARP1, FASN, FLII, FLNA, FLNB, FMNL2, FRYL, FXR2, G3BP1, G3BP2, GAPDH, GEMIN4, GEMIN5, GGCT, GNL2, GOLGA3, GTF2I, GTF3C1, GTF3C2, GTF3C3, H1-1, H1-2, H2AC12, H2BC3, H4C1, HBB, HCFC1, HDX, HELZ, HERC5, HNRNPA1L2, HNRNPAB, HNRNPC, HNRNPCL2, HNRNPD, HNRNPF, HNRNPH2, HNRNPK, HNRNPM, HNRNPR, HNRNPU, HNRNPUL1, HNRNPUL2, HSPA1B, HSPA4, HSPA5, HSPA8, HSPB1, HSPH1, IDE, IGF2BP3, IGHMBP2, ILF3, IPO8, IQGAP1, IRS4, IVNS1ABP, JAK1, KIF23, KIF2A, KRI1, LARP1, LARP1B, LARP4, LARP4B, LARS1, LAS1L, LIMA1, LMO7, LRPPRC, LTBP1, LYZ, MACF1, MAGED1, MAP1A, MAP1B, MAP4, MAP7D1, MAP7D2, MATR3, MCM10, MCM3, MDC1, MGA, MKI67, MOV10, MPRIP, MRPS31, MTHFD1, MTREX, MYH10, MYH14, MYH9, MYL12A, MYL6, MYO1B, MYO1C, MYO5A, MYO6, NAT10, NFX1, NKRF, NOM1, NOP2, NSUN2, NUCLEOLIN, NUMA1, OBI1, OBSL1, OGT, OSBPL8, OTUD4, PABPC1, PARP1, PBRM1, PDCD11, PIP, PLEC, POLR1A, POLR2B, POLR3A, POLRMT, POP1, PPM1A, PPM1B, PPP1R12A, PRDX2, PRKDC, PRMT5, PROSER1, PRPF40A, PRPF6, PRPF8, PRRC2A, PRRC2C, PRSS2, PRSS3, PSMA4, PUM1, PWP2, RAD50, RAI14, RANBP2, RB1CC1, RBM10, RBM19, RBM27, RBM28, RBM5, RBM6, RFC1, RIF1, RIOK1, ROCK1, RPL23A, RPL27A, RPL29, RPL3, RPLP1, RPLP2, RPS16, RPS18, RPS25, RPS26, RPS28, RPS3, RPS4X, RPS6, RPS8, RPSA, RRBP1, RSBN1L, SART1, SBF1, SCAF4, SCYL2, SF3A1, SF3B1, SF3B2, SF3B3, SFPQ, SLC4A1AP, SLIT2, SMARCA1, SMARCA4, SMARCA5, SMARCC1, SMARCC2, SMC1A, SMC2, SMC3, SMC4, SNRNP200, SON, SPECC1L, SPTAN1, SPTB, SPTBN1, SPTBN2, SRBD1, SRCAP, SRPK1, SRPK2, SRRT, SRSF7, STK38, SUGP2, SUPT16H, SUPT5H, SYNCRIP, TAB3, TAF4, TAF4B, TBR1, TET2, THOC2, THRAP3, TJP1, TJP2, TNRC6B, TOP1, TOP2A, TOP2B, TPR, TRIM28, TRIP12, TSR1, TUBA1C, TUBB, TUBB2B, TUBB4B, TUT7, TXN, U2SURP, UBA52, UNC45A, UPF1, USP10, UTP14A, VCP, WDR3, WDR33, WDR6, WDR77, WIZ, XAB2, XRCC5, XRN1, XRN2, YBX1, YBX3, YTHDC2, ZC3H11A, ZC3H18, ZC3HAV1, ZCCHC8, ZDBF2, ZFR, ZNF20, ZNF638

Column: elife-71982-fig7-data1.xlsx-Sheet1-EGFP-YBX1_IP-MS_3xFlag-YBX1_IP-MS
Genes (278): ABCF1, ACTA2, ACTG1, ACTN4, ADAR, AHCTF1, AMOT, ANKFY1, ANKRD17, ANXA2, AP1B1, AP2A1, ARHGEF2, ASCC3, ASPH, ATP1A1, ATXN2, ATXN2L, BAZ1A, BAZ1B, BCLAF1, BMS1, CAD, CAMSAP3, CAPRIN1, CCAR2, CDC5L, CEP170, CHD5, CKAP5, CLTC, CNOT1, COPA, COPB2, CPSF1, CPSF2, DCTN1, DDB1, DDX17, DDX20, DDX21, DDX24, DDX27, DHX15, DHX30, DHX36, DHX37, DHX57, DHX9, DICER1, DIDO1, DNAJC13, DOCK7, DYNC1H1, E4F1, EDC4, EEF1A1, EFTUD2, EIF3A, EIF3B, EIF3C, EIF4G1, EIF4G3, EIF5B, EIF6, EPB41L3, EPRS1, EXOSC10, FAM120A, FAM120C, FARP1, FASN, FLII, FLNA, FLNB, FMNL2, FXR2, G3BP1, G3BP2, GAPDH, GEMIN4, GEMIN5, GNL2, GTF2I, GTF3C1, GTF3C2, GTF3C3, H1-1, H1-2, H2AC12, H2BC3, H4C1, HCFC1, HELZ, HERC5, HNRNPA1L2, HNRNPAB, HNRNPC, HNRNPCL2, HNRNPD, HNRNPF, HNRNPH2, HNRNPK, HNRNPM, HNRNPR, HNRNPU, HNRNPUL1, HNRNPUL2, HSPA1B, HSPA4, HSPA5, HSPA8, HSPB1, HSPH1, IGF2BP3, IGHMBP2, ILF3, IQGAP1, IRS4, JAK1, KIF23, KIF2A, KRI1, LARP1, LARP1B, LARP4, LARP4B, LARS1, LAS1L, LRPPRC, MACF1, MAGED1, MAP1A, MAP4, MAP7D1, MAP7D2, MATR3, MCM10, MCM3, MDC1, MGA, MKI67, MOV10, MRPS31, MTHFD1, MTREX, MYH10, MYH9, MYL12A, MYL6, MYO6, NAT10, NFX1, NKRF, NOM1, NOP2, NSUN2, NUCLEOLIN, NUMA1, OBSL1, OGT, OTUD4, PABPC1, PARP1, PBRM1, PDCD11, POLR1A, POLR2B, POLR3A, POLRMT, POP1, PRDX2, PRKDC, PRMT5, PRPF40A, PRPF6, PRPF8, PRRC2A, PRRC2C, PSMA4, PUM1, PWP2, RBM10, RBM19, RBM27, RBM28, RBM5, RBM6, RFC1, RIF1, RPL23A, RPL27A, RPL29, RPL3, RPLP1, RPLP2, RPS16, RPS18, RPS25, RPS26, RPS28, RPS3, RPS4X, RPS6, RPS8, RPSA, RRBP1, RSBN1L, SART1, SBF1, SF3A1, SF3B1, SF3B2, SF3B3, SFPQ, SLC4A1AP, SLIT2, SMARCA1, SMARCA4, SMARCA5, SMARCC1, SMARCC2, SMC1A, SMC2, SMC3, SMC4, SNRNP200, SON, SRBD1, SRPK1, SRPK2, SRRT, SRSF7, SUGP2, SUPT16H, SYNCRIP, TAF4, THOC2, THRAP3, TJP2, TNRC6B, TOP1, TOP2A, TOP2B, TPR, TRIM28, TRIP12, TSR1, TUBA1C, TUBB, TUBB2B, TUBB4B, TUT7, TXN, U2SURP, UBA52, UPF1, USP10, UTP14A, VCP, WDR3, WDR33, WDR6, WDR77, WIZ, XAB2, XRCC5, XRN1, XRN2, YBX1, YBX3, YTHDC2, ZC3H11A, ZC3HAV1, ZCCHC8, ZDBF2, ZFR, ZNF638
